Paper: PMC10330950
Gene lists read by software from the paper's tables and supplementary files (Rummagene). Names were converted to human gene symbols, whatever the organism studied; row order is not kept.

Column: fncel-17-1073538.pdf-0-Unnamed_1; Table_1.XLSX-Supplementary_File_S1-ID
Caption: the reader HNRNPA2B1 and writer METTL3 (Figures 3M, N). Further details are provided in **Supplementary File 1**  Expression of 23 m6A regulatory genes  Click here for additional data file
Genes (23): ALKBH5 CBLL1 ELAVL1 FMR1 FTO HNRNPA2B1 HNRNPC IGF2BP1 IGFBP1 IGFBP2 IGFBP3 LRPPRC METTL14 METTL3 RBM15 RBM15B WTAP YTHDC1 YTHDC2 YTHDF1 YTHDF2 YTHDF3 ZC3H13
